Paper: PMC6918584
Gene lists read by software from the paper's tables and supplementary files (Rummagene). Names were converted to human gene symbols, whatever the organism studied; row order is not kept.

Column: 12943_2019_1116_MOESM7_ESM.docx-0-Gene
Caption: negative control cells. The shRNA and siRNA sequences are listed in the Additional file **7**  Additional file 7. Supplemental Methods
Genes (6): CBX8, CD44, GAPDH, IGF2BP1, LGR5, PROM1
